Paper: PMC11222426
Gene lists read by software from the paper's tables and supplementary files (Rummagene). Names were converted to human gene symbols, whatever the organism studied; row order is not kept.

Column: 41598_2024_66003_MOESM1_ESM.docx-0-Alpha
Genes (24): BIRC3, CCN1, CD83, CXCL1, CXCL2, CXCL3, CXCL8, DUSP10, DUSP8, EDN1, EGR1, ICAM1, IL32, IL6, KLF6, KLHL5, NCOA7, NFKBIA, NFKBIZ, PIM3, PLAU, STX19, TMEM156, TNFAIP3

Column: 41598_2024_66003_MOESM1_ESM.docx-0-Beta_A
Genes (21): BHLHE41, BIRC3, CXCL1, CXCL2, CXCL3, CXCL8, DUSP8, EDN1, EGR1, H2BC5, ICAM1, IPCEF1, KLF6, KLHL5, NFKBIA, NFKBIZ, NR1D1, NRAP, PLAU, TNFAIP3, UBASH3A

Column: 41598_2024_66003_MOESM1_ESM.docx-0-Beta_B
Genes (22): ARRDC3, CXCL1, CXCL2, CXCL3, CXCL8, DUSP8, EDN1, EFNA1, EGR1, HES1, ICAM1, JUN, KLF6, KLHL5, MT-ND3, NCOA7, NFKBIA, NFKBIZ, PLAU, TM4SF1, TNFAIP3, ZC3H12A

Column: 41598_2024_66003_MOESM1_ESM.docx-0-Epsilon
Genes (18): CXCL1, CXCL2, CXCL3, CXCL8, DUSP8, EDN1, EGR1, ICAM1, KLF6, KLHL5, LCN2, NFKBIA, NFKBIZ, PIM3, PLAU, SFRP4, TM4SF1, TNFAIP3

Column: 41598_2024_66003_MOESM1_ESM.docx-0-WA-1
Genes (13): BEST3, CD33, CXCL3, DRD5, EGR1, ICAM1, LRRIQ4, MYRFL, NFKBIA, NXPH3, RAB40AL, TNF, TNFAIP3

Column: 41598_2024_66003_MOESM1_ESM.docx-1-Gene
Genes (6): ACE2, FOXJ1, KRT5, MUC5AC, SCGB1A1, TMPRSS2
